Source: Rummagene, which extracts columns of genes from supplementary tables. Genes are given as human symbols even where the study used another organism, and not in the table's order.

Genes (18): BCL3 BHLHE40 CD53 CISH CLDN4 ENTPD3 FABP5 HNRNPA3 NFKB2 OSMR RPL38 SBNO2 SLC6A14 SOCS3 TNFAIP2 TNIP3 TREM1 ZC3H12A
Column: 12920_2022_Article_1389.pdf-3-Gene; 12920_2022_Article_1389.pdf-4-Genes

Paper: PMC9701046
